Paper: PMC5369985
Gene lists read by software from the paper's tables and supplementary files (Rummagene). Names were converted to human gene symbols, whatever the organism studied; row order is not kept.

Column: oncotarget-08-16571.nxml--Gene
Caption: we analyzed recurrently mutated genes, bi-allelic alterations in the same gene, mutation type, iCAGES [**1**]  Candidate cancer driver genesTP53FAT1DSELCALML5DCLRE1CMUC16KBTBD8APCBRCA1CBLCHD7CYP17A1DSTHSPA6MYH14NUPL1PAFAH1B2PHIPSPRY2USP8WDR45
Genes (21): APC, BRCA1, CALML5, CBL, CHD7, CYP17A1, DCLRE1C, DSEL, DST, FAT1, HSPA6, KBTBD8, MUC16, MYH14, NUP58, PAFAH1B2, PHIP, SPRY2, TP53, USP8, WDR45
